Paper: PMC3115723
Source: Rummagene, which extracts columns of genes from supplementary tables. Genes are given as human symbols even where the study used another organism, and not in the table's order.

Column: v1.xml-Table_1-Gene_Symbol
Genes (6): ACTC1, MYBPC3, MYH7, TNNI3, TNNT2, TPM1
